Paper: PMC1831483
Source: Rummagene, which extracts columns of genes from supplementary tables. Genes are given as human symbols even where the study used another organism, and not in the table's order.

Column: 1476-4598-6-21.nxml--Up-regulated_Genes
Caption: with the list of differentially expressed genes on analysis. This is illustrated in table **3**  miRNAs and Predicted TargetsPGM5DUSP6TLEHSPH1PCGF1CDK2AP2DDIT3SLC14A1MANEAELP4APIPPEX7Down-regulated GenesSYTL2GJB3SDC4CREBL2CCL2GYG2HIATL1ZMYND11ADAMTS4
Genes (20): ADAMTS4, APIP, CCL2, CDK2AP2, CREBL2, DDIT3, DUSP6, ELP4, GJB3, GYG2, HSPH1, MANEA, PCGF1, PEX7, PGM5, SDC4, SLC14A1, SLC71A2, SYTL2, ZMYND11
